Paper: PMC7411228
Source: Rummagene, which extracts columns of genes from supplementary tables. Genes are given as human symbols even where the study used another organism, and not in the table's order.

Column: fnins-14-00791.nxml--Sirtuins
Caption: ischemic stroke, and I/R injury, whose pathophysiologies have some similarities with that of TBI (**Table 1**)  Function of sirtuins in brain injurySIRT1SIRT2SIRT3SIRT4SIRT5SIRT6SIRT7
Genes (7): SIRT1, SIRT2, SIRT3, SIRT4, SIRT5, SIRT6, SIRT7
